Paper: PMC9724366
Source: Rummagene, which extracts columns of genes from supplementary tables. Genes are given as human symbols even where the study used another organism, and not in the table's order.

Column: 12890_2022_Article_2269.pdf-0-MID2
Genes (18): TRIM5 TRIM17 MEFV TRIM15 TRIM16 MID1 TRIM8 TRIM3 TRIM11 TRIM13 TRIM4 TRIM6 TRIM2 PML TRIM7 TRIM10 TRIM9 TRIM14

Column: 12890_2022_Article_2269.pdf-0-TRIM21
Genes (17): TRIM32 TRIM23 TRIM34 TRIM37 TRIM36 TRIM39 TRIM22 TRIM27 TRIM33 TRIM26 TRIM28 TRIM24 TRIM35 TRIM25 TRIM38 TRIM29 TRIM31

Column: 12890_2022_Article_2269.pdf-0-TRIM40
Genes (16): TRIM43B TRIM47 TRIM43 TRIM49 TRIM46 TRIM48 TRIM41 TRIM50 TRIM49B TRIM51 TRIM45 TRIM49D2 TRIM49D1 TRIM44 TRIM49C TRIM42

Column: 12890_2022_Article_2269.pdf-0-TRIM51CP
Genes (10): TRIM59 TRIM54 TRIM52 TRIM51G TRIM56 TRIM60 TRIM62 TRIM61 TRIM55 TRIM58

Column: 12890_2022_Article_2269.pdf-0-TRIM63
Genes (11): TRIM73 TRIM74 TRIM64 TRIM64B CMYA5 TRIM72 TRIM65 TRIM64C TRIM71 TRIM77 TRIM75
